Paper: PMC12160119
Gene lists read by software from the paper's tables and supplementary files (Rummagene). Names were converted to human gene symbols, whatever the organism studied; row order is not kept.

Column: 12931_2025_3275_MOESM1_ESM.docx-2-Name
Genes (120): ACOT1, AGXT, AHNAK2, AIDA, AJAP1, AKT1, ANKRD2, ANXA10, BABAM1, BLOC1S2, BTBD7, C11orf68, C1orf141, CARHSP1, CASTOR2, CATSPERE, CCDC117, CDNF, CNGA3, COASY, CRNN, CTBP2, CYP4F2, DAPK3, DEMA1, DPP3, EPB41L1, ERVW-1, FAM9C, FKBP3, FLAD1, GAGE12B, GGACT, GOLGA7, GPR119, GPR152, H1-7, HARBI1, HBS1L, HDAC3, HMOX2, HOXC4, HSPB3, ILKAP, KIF25, LELP1, LRATD2, LRRC73, MACROD2, MAP4, MAPKAPK2, MAX, MED10, METTL21C, MGARP, MIB2, MLXIP, MORN4, MRGPRE, MRTFA, MT4, MYBPC2, NCKIPSD, NFKBID, ODAD1, OR2S2, OSTF1, OTUB2, PABPN1, PAGE2B, PARP1, PEX19, PITPNA, PNPLA5, PPIE, PPP1R14D, PPP1R1B, PPP2R1A, PPP4R2, PSMF1, RCN3, RCSD1, RFTN1, RP2, RSPH1, SCIMP, SEMG1, SETD7, SLC16A2, SLC25A5, SMCO3, SMYD2, SNRNP70, SPACA7, SPPL2B, SPR, SREBF1, STAU1, SULT1A3, SYBU, TANK, TAPBP, TAPT1, TARBP2, TCEAL1, TLK1, TLNRD1, TMOD2, TNRC6C, TWF1, TXLNA, UBXN1, UCN3, USP36, VSIG1, YARS1, ZBTB24, ZFP30, ZMAT3, ZNF646
